Paper: PMC10697174
Source: Rummagene, which extracts columns of genes from supplementary tables. Genes are given as human symbols even where the study used another organism, and not in the table's order.

Column: iovs-64-15-2.nxml--Unnamed_0
Caption: levels were elevated compared to both the control group and the ocular sarcoidosis group (**Table 2**)  Differentially Expressed Proteins Upregulated in Vitreous of VRL Compared With Both Controls and Ocular SarcoidosisAbbreviationPSAT1PITHD1CBX3SETHMGB2UNC5CZAR1SUMO4CYCSMDH1YWHAGNCSTNRNASET2LAMP1
Genes (14): CBX3, ZAR1, RNASET2, CYCS, SUMO4, MDH1, SET, LAMP1, NCSTN, PITHD1, HMGB2, PSAT1, UNC5C, YWHAG

Column: iovs-64-15-2_s004.xlsx-Sheet1-Unnamed_5
Caption: based on MCODE for the DEPs in VRL revealed 11 PPI modules (Fig. 3, **Supplementary Table S4**)  Supplement 4
Genes (133): SET, GSTO1, TXNL1, FDPS, EGFR, COL9A1, SERPINB3, SWAP70, NT5C3B, COL9A2, GSTP1, NPM1, PDIA3, ARPC5, ACTN4, ADAM10, MSN, DSG2, PSMA3, GSS, TPI1, DCN, GOT2, COL4A2, EZR, RPSA, ECI1, CBX3, PTPRJ, TAX1BP1, LDHA, MDH2, SOD2, PSMA6, TUBA1B, GDI1, COL1A2, UBA52, PSMA5, DLD, PTPN6, PSMB6, CSPG4, PSMB3, PLEC, PRDX6, PLBD1, PSMB8, OTUB1, MDH1, PGK1, PSMB1, AK2, PARK7, ARHGDIA, LMAN2, IDH1, B2M, LAMP2, APEX1, ANP32A, GPI, ANXA2, GART, YWHAE, COL2A1, B3GAT1, HSPA8, SUMO4, CTSC, CCT8, TKT, NME1, ACO2, RBBP4, EPHB2, GGCT, EFEMP1, PSMA7, S100A7, PSMA4, HSPE1, SERPINA1, PNP, ADA, CTSS, CD44, EWSR1, AKR1A1, PSMB2, ALDOA, PSMA2, PDIA6, HMGB2, WARS1, CS, HLA-DRB1, NUCLEOLIN, PGAM1, LDHB, LMNA, GPC4, ATP6AP2, HDGF, PHYKPL, H2BC21, ARHGDIB, RAD23B, PPIA, SMC3, STMN1, YWHAB, PEBP1, ADA2, PDIA4, LCP1, RAB11A, PSMB4, S100A9, HSPA5, PFN1, PSMB5, LAP3, AXL, YWHAG, PRDX1, FN1, WDR1, MAT2A, GRB2, CALR, TALDO1, RBMX

Column: iovs-64-15-2_s002.xlsx-Sheet1-Unnamed_1
Caption: compared with ocular sarcoidosis, including 16 upregulated and one downregulated proteins (Figs. 1B, 1C; **Supplementary Table S2**)  Supplement 2
Genes (280): GSTO1, TTR, PTPRJ, PSMB4, NIPSNAP2, LAP3, NPC2, FTL, RAN, BDH2, ATF6B, BPNT1, TBCA, RPIA, CAPG, PEBP1, CFHR1, H2BC21, OMD, ICAM1, ST8SIA1, SUMO4, SCUBE1, CNDP2, TAX1BP1, TUBA1B, SMPD1, AKR1A1, SRGN, LDHA, HDGF, SCRN1, ALDOA, FTH1, NPM1, FN1, PARK7, GRB2, EDF1, CD44, YWHAE, CSPG4, FCGR3A, CDH20, CPN1, NAXE, LAMP1, HNRNPC, SERPINB6, VGF, VLDLR, RPL11, IL18, ADA, NUDT5, NRXN3, CNTFR, CDH11, RAD23B, SUCLG2, TPM4, CADM1, PFN1, HS6ST3, ST6GALNAC2, CSTA, ENDOD1, LILRA3, HLA-DRB1, RBM26, ACY1, CTSD, YWHAB, PSMB8, ICOSLG, ADA2, DCN, NT5C3B, SUMF1, PSMA3, PGAM1, OSCAR, FUCA1, EMILIN1, LMAN2, TPI1, RPSA, PPIB, CD163, YWHAZ, NLGN1, GFUS, FDPS, PNP, ADPRH, CSF1R, PDAP1, YWHAG, LASP1, ADPRS, PPIA, APEX1, OSMR, OXCT1, C1QA, SAFB, PLBD1, SERPINB3, TXNRD1, IDH1, LTA4H, HMGB2, GPC4, PSAT1, NIF3L1, EFEMP1, NCSTN, DLD, FBP2, OLFM2, S100A7, C1QC, PDIA4, PRELP, TXNL1, RAB11A, ENOPH1, ZAR1, CTSB, SWAP70, SRSF8, LIPA, SERPINB1, SET, RBBP4, CRYBB2, PTPN6, GNPDA1, CYCS, DCD, OLFML2B, CALR, DSG2, ANXA2, VSIG4, CBX3, GPI, ACO2, LSP1, CTSC, GDI1, C1QB, MYDGF, EIF2B2, ABI3BP, PSMB5, LAMP2, CTSS, PSMA5, PLEC, EMILIN2, NASP, PSMA6, PGK1, CPM, B2M, SERPINB8, SMC3, HADH, PRG4, GGCT, HSPE1, CHMP4A, NUCLEOLIN, AXL, PDIA3, CD48, TWSG1, TMPO, S100A9, COL9A2, ERP29, CANT1, PROCR, EGFR, CYRIB, NME1, PSMB1, EPHB2, ENPP4, LCP1, HMGB1, COTL1, APEH, PITHD1, STMN1, HSPA5, UBA52, CRYZ, PRDX1, WDR1, BUB3, GALM, HAPLN3, PYCARD, LYZ, VCL, RNASET2, SPOCK3, RBM3, PSMA2, TALDO1, CAPN1, PDIA6, LMNA, GSTP1, ATP6AP2, H1-3, UNC5C, PSMB3, EWSR1, OTUB1, COL2A1, COL9A1, PRKCSH, GOT2, EBI3, B3GAT1, MDH2, OPTC, SERPINA1, PSMA4, AKR1B1, MSN, COL1A2, PHYKPL, ARHGDIB, HSPA8, RBMX, COPB2, PRDX6, AK2, PSMB2, PSMB6, MAT2B, EZR, TKT, NHLRC3, ANP32A, ACTN4, ECI1, MDH1, NUCB1, CCT8, COL4A2, DPP3, MAT2A, CS, ARPC5, HLA-C, LDHB, ADAM10, SERPINI1, BLMH, SBSN, GART, ST14, TECTB, ARHGDIA, SPOCK2, SORL1, GSS, DPP6, WARS1, SOD2, PSMA7, LSAMP, GLOD4, CD84, NRP2

Column: iovs-64-15-2_s002.xlsx-Sheet2-Supplementary_Table_S1_List_of_significantly_altered_protein_expression_in_vitreoretinal_lymphoma_compared_with_ocular_sarcoidosis
Caption: compared with ocular sarcoidosis, including 16 upregulated and one downregulated proteins (Figs. 1B, 1C; **Supplementary Table S2**)  Supplement 2
Genes (17): SUMO4, CBX3, PSAT1, RNASET2, HMGB2, NCSTN, ESAM, UNC5C, GOT1, JAM2, CYCS, MDH1, SET, YWHAG, PITHD1, LAMP1, ZAR1
